Source: Rummagene, which extracts columns of genes from supplementary tables. Genes are given as human symbols even where the study used another organism, and not in the table's order.

Genes (231): ABCA12, ABCD3, ACKR3, ADAD1, ADAMTS1, ADAMTSL2, ADGRF5, ADM, ADPRS, AFAP1, AKAP9, ALDH1L1, ALDH3A1, ALPK3, APOBEC2, ARFGEF2, ARID4A, ARID4B, ARID5B, ARL9, ARVCF, ASB17, ASB2, BAIAP2L1, BCO2, BLNK, BMP10, BRINP1, C7, CA5A, CACUL1, CARMIL1, CARS1, CCDC80, CCDC88B, CCNF, CCNG1, CDC45, CELSR2, CEMIP2, CENPM, CEP350, CEP78, CERK, CERS4, CHGB, CLSTN1, CNTRL, COL22A1, COL6A6, CRYL1, CWF19L2, CYP17A1, CYTH4, DCPS, DEPDC1, DISP2, DISP3, DNASE1L1, DNTTIP1, DOK2, DPM3, DSTYK, EEF2K, ENPEP, EPDR1, EPG5, EPHA3, EVPL, F2, FAM151A, FAM20C, FAT4, FHIP2B, FSD2, GCC2, GCM2, GFPT2, GLRA2, GM2A, GPR137B, GRAMD1C, GRIP2, GSS, HABP2, HCRTR1, HIPK3, HIVEP2, HLTF, HSD17B12, HSPG2, IMMT, ITGA11, JADE1, KAT6B, KCNA10, KCNH3, KCNRG, KERA, KIAA1614, KMT2C, KMT2E, KRT78, LAMB3, LDLR, LRCH3, LRRC40, LRRK2, LVRN, MAB21L3, MAGI3, MARCHF8, MAST4, MCM10, MDM4, MEGF10, MGARP, MPG, MTG2, MTMR12, MTO1, MYBPC1, MYO10, MYOC, MYOT, NABP2, NCKAP5L, NDC80, NDUFS5, NGF, NME8, NOC4L, NOXO1, NRAP, NSUN6, NUDT18, NUDT5, OLFML3, OSBP, P2RX3, PAPPA2, PDCD1, PDE10A, PDE4DIP, PDIA2, PEAK1, PGM2, PHLDB2, PIEZO2, PIK3C2B, PITPNM3, PLXNC1, PLXND1, POLD1, POLK, POLR1A, PPARD, PPIE, PPP4R3B, PRDM1, PRSS38, PSAT1, PSMB5, PTPRB, PXK, RAB44, RACGAP1, RADX, REV1, REV3L, RGS21, RHBDD1, RNF216, RTL6, SACK1B, SASH3, SCARB2, SCN10A, SDHA, SEC16A, SEC24B, SENP1, SERINC3, SERPINA5, SERPINE1, SETDB1, SETX, SEZ6L2, SLC13A1, SLC25A53, SLC38A1, SLC60A1, SMAP1, SMC5, SPTBN2, STAT6, STYXL2, TADA2A, TBX21, TDO2, TET3, TFRC, THSD7A, TIMP4, TM7SF3, TMEM131, TMEM131L, TMEM62, TMEM63A, TMEM63C, TP53, TRHR, TSC2, TSPYL2, TTI1, UBTF, UQCC1, UQCRC1, USHBP1, VAPB, VAV1, VWF, WDFY4, WDR6, XPNPEP2, ZC3H8, ZNF142, ZNF280D, ZNF318, ZNF451, ZNFX1
Column: mmc8.xlsx-Table_S7-Unnamed_36

Genes (231): ABCA12, ABCD3, ACKR3, ACTL10, ADAD1, ADAMTS1, ADAMTSL2, ADGRF5, ADM, ADPRS, AFAP1, AKAP9, ALDH1L1, ALDH3A1, ALPK3, APOBEC2, ARFGEF2, ARID4A, ARID4B, ARID5B, ARL9, ARVCF, ASB17, ASB2, BAIAP2L1, BCO2, BLNK, BMP10, BRINP1, C7, CA5A, CACUL1, CARMIL1, CARS1, CCDC80, CCDC88B, CCNF, CCNG1, CDC45, CELSR2, CEMIP2, CENPM, CEP350, CEP78, CERK, CERS4, CHGB, CLSTN1, CNTRL, COL22A1, COL6A6, CRYL1, CWF19L2, CYP17A1, CYTH4, DCPS, DEPDC1, DISP2, DISP3, DNASE1L1, DNTTIP1, DOK2, DPM3, DSTYK, EEF2K, ENPEP, EPDR1, EPG5, EPHA3, EVPL, F2, FAM151A, FAM20C, FAT4, FHIP2B, FSD2, GCC2, GCM2, GFPT2, GLRA2, GM2A, GPR137B, GRAMD1C, GRIP2, GSS, HABP2, HCRTR1, HIPK3, HIVEP2, HLTF, HSD17B12, HSPG2, IMMT, ITGA11, JADE1, KAT6B, KCNA10, KCNH3, KCNRG, KERA, KIAA1614, KMT2C, KMT2E, KRT78, LAMB3, LDLR, LRCH3, LRRC40, LRRK2, LVRN, MAB21L3, MAGI3, MARCHF8, MAST4, MCM10, MDM4, MEGF10, MGARP, MPG, MTG2, MTMR12, MTO1, MYBPC1, MYO10, MYOC, MYOT, NABP2, NCKAP5L, NDC80, NDUFS5, NGF, NME8, NOC4L, NOXO1, NRAP, NSUN6, NUDT18, NUDT5, OLFML3, OSBP, P2RX3, PAPPA2, PDCD1, PDE10A, PDE4DIP, PDIA2, PEAK1, PGM2, PHLDB2, PIEZO2, PIK3C2B, PITPNM3, PLXNC1, PLXND1, POLD1, POLK, POLR1A, PPARD, PPIE, PPP4R3B, PRDM1, PRSS38, PSAT1, PSMB5, PTPRB, PXK, RAB44, RACGAP1, RADX, REV1, REV3L, RGS21, RHBDD1, RNF216, RTL6, SACK1B, SASH3, SCARB2, SCN10A, SDHA, SEC16A, SEC24B, SENP1, SERINC3, SERPINA5, SERPINE1, SETDB1, SETX, SEZ6L2, SLC13A1, SLC25A53, SLC38A1, SLC60A1, SMAP1, SMC5, SPTBN2, STAT6, TADA2A, TBX21, TDO2, TET3, TFRC, THSD7A, TIMP4, TM7SF3, TMEM131, TMEM131L, TMEM62, TMEM63A, TMEM63C, TP53, TRHR, TSC2, TSPYL2, TTI1, UBTF, UQCC1, UQCRC1, USHBP1, VAPB, VAV1, VWF, WDFY4, WDR6, XPNPEP2, ZC3H8, ZNF142, ZNF280D, ZNF318, ZNF451, ZNFX1
Column: mmc8.xlsx-Table_S7-Unnamed_37

Genes (676): AAR2, ABCA12, ABCB8, ABCF3, ABCG5, ABHD10, ABHD11, ABHD12, ACADM, ACOT12, ACP2, ACP6, ADAD2, ADAM15, ADAMTS1, ADAMTS20, ADAMTSL1, ADARB1, ADD1, ADGRB3, ADGRG2, ADPRH, ADPRM, AIRE, AKAP6, AKAP9, ALDH3A1, ALDH5A1, ANKFY1, ANKRD12, ANKS3, ANKS6, ANP32E, AOAH, AP4E1, APBB1, APBB3, APOB, APOD, APRT, APTX, ARHGAP32, ARHGAP44, ARHGEF10L, ARHGEF16, ARID4A, ARMC9, ASAP1, ASAP3, ASB9, ASH1L, ATAD5, ATIC, ATM, ATP10B, ATP2B4, ATP6AP1, ATXN1, ATXN2L, B4GALNT3, BACE2, BAG4, BAIAP2L1, BAZ2B, BLTP3A, BMP5, BNC1, BRD1, BRD10, BRICD5, BRINP2, BSN, BUB1, C10orf105, C11orf87, C16orf86, C8B, CAPN15, CASKIN1, CASQ1, CBLIF, CC2D1B, CCDC14, CCDC15, CCDC171, CCDC172, CCIN, CCM2, CCNA1, CCP110, CCSER1, CD151, CD163, CD40, CD83, CD93, CDCA7L, CDH17, CEBPE, CENPC, CEP290, CEP57, CEP89, CFAP251, CFAP299, CFAP410, CFAP65, CHAF1B, CHMP2A, CHRM5, CNGA4, CNMD, CNNM3, CNNM4, COL12A1, COL14A1, COL15A1, COL27A1, COL4A2, COL5A2, COL6A6, COX15, CPT1B, CPT2, CSF2, CST6, CTNNAL1, CTSA, CUBN, CUL4A, CUX2, CX3CR1, CYP17A1, CYP1A1, CYP4V2, DAGLB, DALRD3, DBF4, DBH, DCAF17, DCBLD2, DCHS1, DCHS2, DDX20, DHX34, DHX35, DICER1, DIPK2B, DISP2, DLG5, DLL1, DNAJB1, DOCK10, DOK2, DPP10, DPP3, DPYS, DRAM1, DRC2, DRC7, DSP, DTYMK, DYNC2I1, ECHS1, EEA1, EGFR, EHHADH, EIF2B2, EIF2B3, ELK4, ELL2, EMC1, EME1, EML1, ENPP6, ENTPD5, EPB42, EPG5, ERGIC1, ERN2, EVC2, EVPL, EXD1, EXO1, F13A1, FABP2, FADS6, FAM117A, FAM149B1, FAM151A, FAM81B, FAM91A1, FASTKD4, FAT4, FBH1, FBN2, FBXL18, FBXO34, FBXO47, FECH, FETUB, FGL2, FIP1L1, FKTN, FMR1, FNDC7, FNIP2, FOXF1, FOXM1, FRY, FUCA1, FUS, FYB1, G6PC3, GAA, GABPB2, GABRA6, GAL3ST3, GANAB, GAS6, GCC2, GDPD3, GEMIN8, GET4, GLP1R, GOLGA1, GOLGB1, GP2, GPAT2, GPATCH8, GPBP1, GPD2, GPR176, GPR83, GRAMD1A, GRIP2, GSAP, HADHA, HECA, HELB, HFM1, HHIPL1, HIVEP2, HPSE, HR, HROB, HSPG2, HTATSF1, HTRA2, IGDCC4, IGF1R, IGF2, IGF2R, IGSF3, IHO1, IKBKG, IKZF1, IL17RC, IL20RB, IL22RA2, IL5RA, ILKAP, INO80D, IPO4, IQCN, ISG20L2, ISLR2, ITGA4, ITGB5, ITIH2, JADE3, KCNH3, KCNK10, KDM3B, KIAA0586, KIAA1549, KIF11, KIF20A, KLF1, KLF11, KLHDC4, KLK6, KMT2A, KMT2C, KYAT3, KYNU, LACTB, LAMA2, LAMA3, LAMA4, LARS2, LBR, LCA5, LCT, LDLRAD3, LDLRAP1, LEPR, LIG3, LIPH, LMBRD1, LMOD3, LMTK2, LMTK3, LOX, LRBA, LRIG3, LRP8, LRRC42, LRRC59, LRWD1, LSG1, LYAR, LYST, MADD, MAGI3, MAMDC2, MAML1, MAP1A, MAP3K12, MAP3K4, MAP7, MASP2, MASTL, MBOAT7, MCM3AP, MCM8, MCMDC2, MED12L, MED14, MEGF10, MEGF6, MELK, MERTK, METTL25B, METTL3, MIDEAS, MIEF2, MISO1, MLLT6, MLXIP, MMP11, MOCOS, MREG, MRPL44, MRPS35, MRTFA, MRTFB, MSH4, MTCL1, MTMR12, MTMR4, MTMR9, MUS81, MYBBP1A, MYBPC2, MYO18B, MYO9A, MYPN, NBEA, NCKAP5L, NCOA6, NDC1, NDUFB5, NEIL2, NFKBIL1, NHSL1, NIBAN1, NKAPD1, NLRP3, NOD1, NOD2, NOL11, NOS2, NOTCH2, NOTCH4, NPHP4, NRAP, NRDE2, NUGGC, NUMB, NUP133, NUP160, NUP188, NUP205, NUTM1, OGDHL, OLFM4, ORC2, ORC3, ORC4, OXNAD1, PAICS, PALD1, PAPPA, PAPPA2, PAQR5, PARD6A, PARD6B, PARP12, PARP14, PATJ, PCDH12, PCNX4, PCYOX1, PDCD6IP, PDE10A, PDIA5, PDXDC1, PELP1, PGLYRP2, PGM2L1, PHF3, PHLPP2, PIK3C2B, PIP4P2, PKD1, PKHD1, PLB1, PLGRKT, PMFBP1, POC1B, POLN, POLR3B, POLR3E, POSTN, PPA2, PPOX, PPP1R13B, PPP6R1, PRAG1, PRDM13, PRDM16, PREPL, PREX1, PRF1, PRIMPOL, PROS1, PROX2, PRR14L, PRRC2A, PRRC2C, PSAT1, PSMB1, PSMD13, PSPN, PTER, PTGR1, PTPN22, PUS10, PXMP4, QTRT2, RALGAPA2, RAPGEF1, RARS2, RB1CC1, RBM44, RBM48, RBP3, RCAN3, RCC1L, RD3, RELCH, RESF1, RFX2, RFXANK, RGS18, RIC1, RIC3, RIF1, RNF17, RNF182, RNF43, RNFT2, ROBO2, ROS1, RPAIN, RPGRIP1L, RPN2, RRBP1, RTTN, SACK1B, SAMD11, SARDH, SBF1, SCAF11, SCARB1, SCCPDH, SCFD2, SCN10A, SCP2, SCUBE1, SCYL3, SDF4, SDK1, SDR42E1, SDR9C7, SDSL, SEC16A, SENP1, SENP6, SERPINA6, SERPINE1, SESN2, SFTPC, SFXN1, SH3BP1, SH3BP5, SHARPIN, SHOC1, SI, SIM1, SIRT6, SLC10A6, SLC16A14, SLC16A4, SLC17A5, SLC25A35, SLC26A2, SLC26A7, SLC26A9, SLC27A2, SLC27A6, SLC2A2, SLC30A1, SLC33A2, SLC36A2, SLC38A8, SLC45A3, SLC4A11, SLC51A, SLC6A19, SLC6A20, SLC75A1, SLC7A11, SLC7A6, SLCO2A1, SLCO2B1, SMAP1, SMARCA1, SMARCD2, SMG5, SNAPC3, SOAT1, SOAT2, SPAG17, SPATA19, SPATA2, SPATA25, SPHKAP, SPTB, SQSTM1, SRBD1, STIL, STK17B, STRA8, STX5, STYXL1, STYXL2, SUGP2, SULT1B1, SUN2, SUSD1, SYCP2, SYN3, SYTL4, TAB3, TANC2, TAPBP, TBC1D2, TBC1D22A, TBC1D30, TBCD, TBX18, TCEA2, TDRD6, TDRD7, TECPR2, TECRL, TELO2, TENM2, TENM3, TENT4A, TEP1, TERT, TET3, TEX52, TG, TGFBR3, THNSL2, THSD4, TIFA, TLL2, TLR3, TLR7, TMEM100, TMEM106C, TMEM129, TMEM171, TMEM175, TMEM52B, TMEM63A, TMEM70, TMPRSS11D, TMPRSS2, TMPRSS7, TNFSF8, TNS1, TOB1, TPK1, TPMT, TPR, TRANK1, TRHR, TRMT11, TRPM6, TRPM7, TSGA10IP, TSHR, TSPOAP1, TTC21B, TTC3, TTC8, TTLL5, TTPAL, TTR, TUBD1, TUBGCP5, UBAP2, UBE3D, UBN1, UGGT2, UMODL1, UMPS, UPK3B, USB1, USHBP1, USP1, USP5, USP50, USPL1, VARS1, VEGFC, VMO1, VTCN1, VWF, WAPL, WDR46, WDR7, WDR72, WDR90, WHAMM, WNK2, WRN, WWP2, XPA, XYLB, ZBBX, ZBTB7B, ZC3H13, ZC3H14, ZC3H4, ZCCHC8, ZDHHC16, ZDHHC24, ZFAND1, ZFAT, ZFYVE26, ZG16, ZNF182, ZNF292, ZNF382, ZNF398, ZNF518A, ZNF777, ZNFX1, ZSCAN29
Column: mmc8.xlsx-Table_S7-Unnamed_39

Genes (674): AAR2, ABCA12, ABCB8, ABCF3, ABCG5, ABHD10, ABHD11, ABHD12, ACADM, ACOT12, ACP2, ACP6, ADAD2, ADAM15, ADAMTS1, ADAMTS20, ADAMTSL1, ADARB1, ADD1, ADGRB3, ADGRG2, ADPRH, ADPRM, AIRE, AKAP6, AKAP9, ALDH3A1, ALDH5A1, ANKFY1, ANKRD12, ANKS3, ANKS6, ANP32E, AOAH, AP4E1, APBB1, APBB3, APOB, APOD, APRT, APTX, ARHGAP32, ARHGAP44, ARHGEF10L, ARHGEF16, ARID4A, ARMC9, ASAP1, ASAP3, ASB9, ASH1L, ATAD5, ATIC, ATM, ATP10B, ATP2B4, ATP6AP1, ATXN1, ATXN2L, B4GALNT3, BACE2, BAG4, BAIAP2L1, BAZ2B, BLTP3A, BMP5, BNC1, BRD1, BRD10, BRICD5, BRINP2, BSN, BUB1, C10orf105, C11orf87, C16orf86, C8B, CAPN15, CASKIN1, CASQ1, CC2D1B, CCDC14, CCDC15, CCDC171, CCDC172, CCIN, CCM2, CCNA1, CCP110, CCSER1, CD151, CD163, CD40, CD83, CD93, CDCA7L, CDH17, CEBPE, CENPC, CEP290, CEP57, CEP89, CFAP251, CFAP299, CFAP410, CFAP65, CHAF1B, CHMP2A, CHRM5, CNGA4, CNMD, CNNM3, CNNM4, COL12A1, COL14A1, COL15A1, COL27A1, COL4A2, COL5A2, COL6A6, COX15, CPT1B, CPT2, CSF2, CST6, CTNNAL1, CTSA, CUBN, CUL4A, CUX2, CX3CR1, CYP17A1, CYP1A1, CYP4V2, DAGLB, DALRD3, DBF4, DBH, DCAF17, DCBLD2, DCHS1, DCHS2, DDX20, DHX34, DHX35, DICER1, DIPK2B, DISP2, DLG5, DLL1, DNAJB1, DOCK10, DOK2, DPP10, DPP3, DPYS, DRAM1, DRC2, DRC7, DSP, DTYMK, DYNC2I1, ECHS1, EEA1, EGFR, EHHADH, EIF2B2, EIF2B3, ELK4, ELL2, EMC1, EME1, EML1, ENPP6, ENTPD5, EPB42, EPG5, ERGIC1, ERN2, EVC2, EVPL, EXD1, EXO1, F13A1, FABP2, FADS6, FAM117A, FAM149B1, FAM151A, FAM81B, FAM91A1, FASTKD4, FAT4, FBH1, FBN2, FBXL18, FBXO34, FBXO47, FECH, FETUB, FGL2, FIP1L1, FKTN, FMR1, FNDC7, FNIP2, FOXF1, FOXM1, FRY, FUCA1, FUS, FYB1, G6PC3, GAA, GABPB2, GABRA6, GAL3ST3, GANAB, GAS6, GCC2, GDPD3, GEMIN8, GET4, GLP1R, GOLGA1, GOLGB1, GP2, GPAT2, GPATCH8, GPBP1, GPD2, GPR176, GPR83, GRAMD1A, GRIP2, GSAP, HADHA, HECA, HELB, HFM1, HHIPL1, HIVEP2, HPSE, HR, HROB, HSPG2, HTATSF1, HTRA2, IGDCC4, IGF1R, IGF2, IGF2R, IGSF3, IHO1, IKBKG, IKZF1, IL17RC, IL20RB, IL22RA2, IL5RA, ILKAP, INO80D, IPO4, IQCN, ISG20L2, ISLR2, ITGA4, ITGB5, ITIH2, JADE3, KCNH3, KCNK10, KDM3B, KIAA0586, KIAA1549, KIF11, KIF20A, KLF1, KLF11, KLHDC4, KLK6, KMT2A, KMT2C, KYAT3, KYNU, LACTB, LAMA2, LAMA3, LAMA4, LARS2, LBR, LCA5, LCT, LDLRAD3, LDLRAP1, LEPR, LIG3, LIPH, LMBRD1, LMOD3, LMTK2, LMTK3, LOX, LRBA, LRIG3, LRP8, LRRC42, LRRC59, LRWD1, LSG1, LYAR, LYST, MADD, MAGI3, MAMDC2, MAML1, MAP1A, MAP3K12, MAP3K4, MAP7, MASP2, MASTL, MBOAT7, MCM3AP, MCM8, MCMDC2, MED12L, MED14, MEGF10, MEGF6, MELK, MERTK, METTL25B, METTL3, MIDEAS, MIEF2, MISO1, MLLT6, MLXIP, MMP11, MOCOS, MREG, MRPL44, MRPS35, MRTFA, MRTFB, MSH4, MTCL1, MTMR12, MTMR4, MTMR9, MUS81, MYBBP1A, MYBPC2, MYO18B, MYO9A, MYPN, NBEA, NCKAP5L, NCOA6, NDC1, NDUFB5, NEIL2, NFKBIL1, NHSL1, NIBAN1, NKAPD1, NLRP3, NOD1, NOD2, NOL11, NOS2, NOTCH2, NOTCH4, NPHP4, NRAP, NRDE2, NUGGC, NUMB, NUP133, NUP160, NUP188, NUP205, NUTM1, OGDHL, OLFM4, ORC2, ORC3, ORC4, OXNAD1, PAICS, PALD1, PAPPA, PAPPA2, PAQR5, PARD6A, PARD6B, PARP12, PARP14, PATJ, PCDH12, PCNX4, PCYOX1, PDCD6IP, PDE10A, PDIA5, PDXDC1, PELP1, PGLYRP2, PGM2L1, PHF3, PHLPP2, PIK3C2B, PIP4P2, PKD1, PKHD1, PLB1, PLGRKT, PMFBP1, POC1B, POLN, POLR3B, POLR3E, POSTN, PPA2, PPOX, PPP1R13B, PPP6R1, PRAG1, PRDM13, PRDM16, PREPL, PREX1, PRF1, PRIMPOL, PROS1, PROX2, PRR14L, PRRC2A, PRRC2C, PSAT1, PSMB1, PSMD13, PSPN, PTER, PTGR1, PTPN22, PUS10, PXMP4, QTRT2, RALGAPA2, RAPGEF1, RARS2, RB1CC1, RBM44, RBM48, RBP3, RCAN3, RCC1L, RD3, RELCH, RESF1, RFX2, RFXANK, RGS18, RIC1, RIC3, RIF1, RNF17, RNF182, RNF43, RNFT2, ROBO2, ROS1, RPAIN, RPGRIP1L, RPN2, RRBP1, RTTN, SACK1B, SAMD11, SARDH, SBF1, SCAF11, SCARB1, SCCPDH, SCFD2, SCN10A, SCP2, SCUBE1, SCYL3, SDF4, SDK1, SDR42E1, SDR9C7, SDSL, SEC16A, SENP1, SENP6, SERPINA6, SERPINE1, SESN2, SFTPC, SFXN1, SH3BP1, SH3BP5, SHARPIN, SHOC1, SI, SIM1, SIRT6, SLC10A6, SLC16A14, SLC16A4, SLC17A5, SLC25A35, SLC26A2, SLC26A7, SLC26A9, SLC27A2, SLC27A6, SLC2A2, SLC30A1, SLC33A2, SLC36A2, SLC38A8, SLC45A3, SLC4A11, SLC51A, SLC6A19, SLC6A20, SLC75A1, SLC7A11, SLC7A6, SLCO2A1, SLCO2B1, SMAP1, SMARCA1, SMARCD2, SMG5, SNAPC3, SOAT1, SOAT2, SPAG17, SPATA19, SPATA2, SPATA25, SPHKAP, SPTB, SQSTM1, SRBD1, STIL, STK17B, STRA8, STX5, STYXL1, SUGP2, SULT1B1, SUN2, SUSD1, SYCP2, SYN3, SYTL4, TAB3, TANC2, TAPBP, TBC1D2, TBC1D22A, TBC1D30, TBCD, TBX18, TCEA2, TDRD6, TDRD7, TECPR2, TECRL, TELO2, TENM2, TENM3, TENT4A, TEP1, TERT, TET3, TEX52, TG, TGFBR3, THNSL2, THSD4, TIFA, TLL2, TLR3, TLR7, TMEM100, TMEM106C, TMEM129, TMEM171, TMEM175, TMEM52B, TMEM63A, TMEM70, TMPRSS11D, TMPRSS2, TMPRSS7, TNFSF8, TNS1, TOB1, TPK1, TPMT, TPR, TRANK1, TRHR, TRMT11, TRPM6, TRPM7, TSGA10IP, TSHR, TSPOAP1, TTC21B, TTC3, TTC8, TTLL5, TTPAL, TTR, TUBD1, TUBGCP5, UBAP2, UBE3D, UBN1, UGGT2, UMODL1, UMPS, UPK3B, USB1, USHBP1, USP1, USP5, USP50, USPL1, VARS1, VEGFC, VMO1, VTCN1, VWF, WAPL, WDR46, WDR7, WDR72, WDR90, WHAMM, WNK2, WRN, WWP2, XPA, XYLB, ZBBX, ZBTB7B, ZC3H13, ZC3H14, ZC3H4, ZCCHC8, ZDHHC16, ZDHHC24, ZFAND1, ZFAT, ZFYVE26, ZG16, ZNF182, ZNF292, ZNF382, ZNF398, ZNF518A, ZNF777, ZNFX1, ZSCAN29
Column: mmc8.xlsx-Table_S7-Unnamed_40

Genes (431): AAR2, AASS, ABCA12, ABCB11, ABCG5, ACAA2, ACAD10, ACOT11, ACOX1, ACR, ACSF3, ACSL5, ADAM10, ADAM17, ADAM18, ADAMTS12, ADAMTS20, ADAMTS9, ADGRB2, ADGRG6, ADNP, ADORA1, AKAP9, ANKRD17, AP3D1, APOB, AQP8, ARFGEF1, ARFGEF3, ARHGAP29, ARHGAP31, ARHGEF26, ARID3C, ARID4A, ASB12, ASTN1, ATP10B, ATP13A4, ATXN7L2, BARX2, BAZ2A, BCO1, BCS1L, BICDL2, BLZF1, BOD1L1, BSDC1, C16orf90, C2CD2L, C7, C8B, CA12, CABP2, CACNA1G, CAD, CALCR, CASP6, CASP8AP2, CASS4, CCDC13, CCDC22, CCDC81, CCDC88C, CCKAR, CD180, CDC42BPB, CDCA5, CDH12, CDH13, CDK12, CDK5RAP2, CDKL5, CDON, CELSR2, CEP290, CEP350, CEP89, CERS3, CERS4, CFAP20DC, CGN, CIT, CLIP1, CLPTM1L, CMKLR1, CNPPD1, CNTRL, COL10A1, COL16A1, COL4A6, COMP, CPT1A, CSGALNACT2, CSTPP1, CTH, CTNNAL1, CTNS, CTSS, CUBN, CYP1A1, CYP24A1, DARS2, DCAF1, DCAF17, DCAF6, DERA, DGKZ, DGUOK, DHCR7, DHPS, DIS3, DISP2, DLG5, DMBT1, DMXL1, DOK2, DPH2, DPYSL3, DPYSL4, DRC11, DSN1, E2F7, EDRF1, EIF4H, ELP2, ENPEP, ENTPD2, ENTPD5, EPB41L2, EPHA3, EPHX1, EPS15, ERCC6, EVA1B, EXO1, F8, FAAH, FAM169A, FAM193A, FAM194C, FASN, FCHO1, FER1L6, FHIT, FILIP1, FLAD1, FNIP1, FOXJ2, FREM2, FRYL, FYCO1, GAA, GATAD2A, GDA, GEMIN4, GGA3, GHITM, GIPR, GLE1, GMEB2, GPAT2, GPD1, GPRIN3, GRM5, GSE1, GTF3C1, HK3, HMMR, HSD17B7, HTT, HYOU1, IER2, IFT172, IGF2R, IGSF1, IGSF11, ILF3, INSRR, INTS8, IYD, JAKMIP3, KARS1, KATNIP, KCNQ3, KCNS3, KIAA1549, KNDC1, L1CAM, LACTBL1, LAMA1, LAMA2, LCT, LIG4, LIMK2, LMF2, LOXL2, LPL, LPO, LPP, LRAT, LRCH1, LRFN2, LRFN4, LRP3, LRP6, LRRC56, LRRC7, LRWD1, LTBP2, LTF, MAP3K4, MAPK8IP3, MARF1, MAST4, MCM3AP, MDFI, MERTK, MET, MGA, MIDEAS, MMP25, MOCOS, MPP1, MROH2B, MRPL55, MRPS9, MSH2, MSH6, MTBP, MTRR, MYBPC1, MYCBPAP, MYG1, MYH11, MYO10, MYO16, MYO1H, MYO9A, MYOM2, NAGA, NAGPA, NBEAL1, NCMAP, NDFIP2, NFE2L3, NID2, NOC2L, NOC4L, NOTCH3, NPHS1, NQO2, NSMCE1, NUB1, NUP210, NUP210L, NUP85, OLFML2B, OPALIN, OSBPL7, OSER1, OTUB2, PACC1, PACS2, PARD3, PCM1, PDCD1, PDCD11, PDE1A, PDIA2, PDZK1IP1, PHF3, PHOSPHO2, PHYHD1, PIMREG, PIWIL2, PKD1, PLA1A, PLXND1, POC1A, PPAT, PPL, PPP1R3F, PPP6R3, PPRC1, PRMT9, PROSER1, PROX2, PSME4, PTPN5, PTPRB, PTPRF, PTPRT, PWWP3B, PYROXD2, RAI14, RAPGEF5, RASL12, RASSF6, RAVER2, RBL2, RDX, RGS16, RHBDD2, RIF1, RMDN3, RNF32, RNF43, RPN2, RPRD2, RPS6KB2, RREB1, RXFP1, RYR1, SACK1C, SAYSD1, SBF2, SBNO2, SCN3A, SDC4, SDF2L1, SDK1, SEC16A, SEPTIN12, SERPINC1, SERPINI2, SETBP1, SFI1, SFSWAP, SH3TC1, SI, SLC10A6, SLC16A5, SLC18A1, SLC1A5, SLC25A20, SLC25A34, SLC26A7, SLC35E1, SLC45A3, SLC46A1, SLC5A10, SLC7A6, SLCO4C1, SMPDL3B, SNAPC4, SNX31, SORCS3, SOX30, SPAG4, SPATS2L, SPINT1, SPTA1, SPTBN2, STAB2, STRN, SVEP1, SYNJ2, SYNPO2L, SYT10, SYT5, TAB3, TAF6L, TBC1D9B, TBCB, TBL2, TDRD6, TDRD9, TEX14, TFAP4, TG, TIE1, TIPE1, TLR3, TLR6, TMCC3, TMEM116, TMEM181, TMEM219, TMEM236, TMEM81, TMEM86A, TMOD4, TMPRSS15, TMPRSS7, TNC, TNFAIP3, TNK1, TP53BP1, TPK1, TPR, TRAFD1, TRAPPC11, TRIB1, TRIM36, TRIM45, TRPV6, TSHZ2, TTC23, TTC27, TTLL4, TULP4, TUT4, TXLNG, UAP1, UBAP1, UBASH3A, UGGT2, UMPS, URB1, URGCP, USF3, USP13, USP24, USP36, VIL1, VPS13C, VPS35L, WASHC1, WDR76, WRN, ZFYVE26, ZHX3, ZNF263, ZNF292, ZNF451, ZNF462, ZNF512B, ZNF638, ZNF667, ZSCAN20, ZUP1
Column: mmc8.xlsx-Table_S7-Unnamed_42; mmc8.xlsx-Table_S7-Unnamed_43

Genes (264): ABCA1, ABCA12, ABCC8, ABHD16B, ACADS, ACAT1, ACOT12, ACSF3, ACVRL1, ADAM17, ADCK5, ADCY3, ADIPOQ, AKAP9, ALDH9A1, AMBP, AMFR, AP4E1, ARHGAP25, ARMC2, ASXL1, ATIC, ATM, ATPAF1, BATF, BCAR3, BICC1, BMPR2, BRICD5, C10orf71, C21orf91, CAPRIN2, CARD14, CASP8AP2, CASZ1, CCDC172, CD151, CD163, CD180, CD22, CDADC1, CDH3, CDHR3, CDYL2, CENPN, CEP128, CEP170, CEP290, CFTR, CHURC1, CLYBL, COL4A1, CRH, CRISP2, CTRC, CTSF, CUL9, CUX2, CYP4F22, DAO, DCHS2, DELE1, DNAI3, DNTTIP1, DTHD1, DYRK3, ECEL1, EEF2K, EPHX3, ERAP1, ESPL1, EVC, EXO1, EXOSC8, F2, FANCG, FCSK, FLNB, FNDC7, FRMD4B, FSCN2, FYCO1, GABRQ, GALNT1, GCAT, GCDH, GCFC2, GCH1, GLDN, GNMT, GPANK1, GPD1, GRK1, GUSB, H6PD, HACD3, HEATR5A, HFM1, HIVEP2, HPS5, HSD17B12, HSD17B3, HTT, IGF1R, IKZF1, ILKAP, IQGAP1, ITIH4, ITSN2, IVD, JADE3, KCTD19, KIF13B, KIF5A, KLHL33, KLK6, LAMB1, LARS1, LCAT, LDAH, LIPH, LRPAP1, LRRC18, LRRC32, LRRTM4, MAML3, MAP4K1, MELTF, MLLT11, MOCOS, MPZL2, MRM3, MRPL27, MSH3, MYO5C, MYPN, NID1, NLRX1, NOC3L, NOTCH2, NPC1, ORC2, PALS2, PAPLN, PARP14, PCSK1, PDXK, PHLDB3, PICALM, PIP4P2, PKD2L2, PKHD1, PLAGL2, PLAU, PLB1, PLK1, PMPCA, POLR1A, PPAT, PPP1R13B, PPT1, PRICKLE3, PRKCZ, PROSER1, PRRC2C, PRUNE2, PTGDR2, PTPN13, PUM3, PYGL, RABEP2, RAD51C, RARRES2, RASSF4, RBL2, RBP3, REV3L, RFX7, RIOK1, RIOX2, RREB1, RRP9, SCAPER, SCN11A, SCUBE2, SCYL3, SDHAF2, SEC31A, SECISBP2, SEL1L, SEMA3B, SEMA6C, SFXN1, SGPL1, SGSM2, SH3KBP1, SIRAL2, SLC10A2, SLC19A1, SLC19A2, SLC27A6, SLC39A8, SLC5A5, SLC6A19, SLC9A1, SLCO4C1, SOAT1, SOWAHB, SP1, SPINT1, SPTA1, SPTB, SRBD1, SREBF2, STAB2, STAG3, STARD3, STOX2, SYCP1, TARS1, TARS2, TCOF1, TDG, TESK1, TFEB, TFR2, THUMPD2, TLR3, TLR7, TMPRSS15, TMTC4, TNFAIP8, TOP3A, TPCN1, TRANK1, TRHR, TRIM42, TSC22D1, TSPAN10, TSPOAP1, TTC27, TTC3, TTLL4, TXNDC11, UBR7, UMPS, UNC5CL, USP33, VPS13C, VRK3, VSTM4, VWA5B2, VWF, WNK1, WNT9B, XPNPEP3, ZC2HC1C, ZC3H7A, ZFHX3, ZFYVE26, ZMYND15, ZNF668, ZNFX1, ZRANB3
Column: mmc8.xlsx-Table_S7-Unnamed_45

Genes (263): ABCA1, ABCA12, ABCC8, ABHD16B, ACADS, ACAT1, ACOT12, ACSF3, ACVRL1, ADAM17, ADCK5, ADCY3, ADIPOQ, AKAP9, ALDH9A1, AMBP, AMFR, AP4E1, ARHGAP25, ARMC2, ASXL1, ATIC, ATM, ATPAF1, BATF, BCAR3, BICC1, BMPR2, BRICD5, C10orf71, C21orf91, CAPRIN2, CARD14, CASP8AP2, CASZ1, CCDC172, CD151, CD163, CD180, CD22, CDADC1, CDH3, CDHR3, CDYL2, CENPN, CEP128, CEP170, CEP290, CFTR, CHURC1, CLYBL, COL4A1, CRH, CRISP2, CTRC, CTSF, CUL9, CUX2, CYP4F22, DAO, DCHS2, DELE1, DNAI3, DNTTIP1, DTHD1, DYRK3, ECEL1, EEF2K, EPHX3, ERAP1, ESPL1, EVC, EXO1, EXOSC8, F2, FANCG, FCSK, FLNB, FNDC7, FRMD4B, FSCN2, FYCO1, GABRQ, GALNT1, GCAT, GCDH, GCFC2, GCH1, GLDN, GNMT, GPANK1, GPD1, GRK1, GUSB, H6PD, HACD3, HEATR5A, HFM1, HIVEP2, HPS5, HSD17B12, HSD17B3, HTT, IGF1R, IKZF1, ILKAP, IQGAP1, ITIH4, ITSN2, IVD, JADE3, KCTD19, KIF13B, KIF5A, KLHL33, KLK6, LAMB1, LARS1, LCAT, LDAH, LIPH, LRPAP1, LRRC18, LRRC32, LRRTM4, MAML3, MAP4K1, MELTF, MLLT11, MOCOS, MPZL2, MRM3, MRPL27, MSH3, MYO5C, MYPN, NID1, NLRX1, NOC3L, NOTCH2, NPC1, ORC2, PAPLN, PARP14, PCSK1, PDXK, PHLDB3, PICALM, PIP4P2, PKD2L2, PKHD1, PLAGL2, PLAU, PLB1, PLK1, PMPCA, POLR1A, PPAT, PPP1R13B, PPT1, PRICKLE3, PRKCZ, PROSER1, PRRC2C, PRUNE2, PTGDR2, PTPN13, PUM3, PYGL, RABEP2, RAD51C, RARRES2, RASSF4, RBL2, RBP3, REV3L, RFX7, RIOK1, RIOX2, RREB1, RRP9, SCAPER, SCN11A, SCUBE2, SCYL3, SDHAF2, SEC31A, SECISBP2, SEL1L, SEMA3B, SEMA6C, SFXN1, SGPL1, SGSM2, SH3KBP1, SIRAL2, SLC10A2, SLC19A1, SLC19A2, SLC27A6, SLC39A8, SLC5A5, SLC6A19, SLC9A1, SLCO4C1, SOAT1, SOWAHB, SP1, SPINT1, SPTA1, SPTB, SRBD1, SREBF2, STAB2, STAG3, STARD3, STOX2, SYCP1, TARS1, TARS2, TCOF1, TDG, TESK1, TFEB, TFR2, THUMPD2, TLR3, TLR7, TMPRSS15, TMTC4, TNFAIP8, TOP3A, TPCN1, TRANK1, TRHR, TRIM42, TSC22D1, TSPAN10, TSPOAP1, TTC27, TTC3, TTLL4, TXNDC11, UBR7, UMPS, UNC5CL, USP33, VPS13C, VRK3, VSTM4, VWA5B2, VWF, WNK1, WNT9B, XPNPEP3, ZC2HC1C, ZC3H7A, ZFHX3, ZFYVE26, ZMYND15, ZNF668, ZNFX1, ZRANB3
Column: mmc8.xlsx-Table_S7-Unnamed_46

Genes (419): ABCA5, ABCG5, ABHD18, ACKR4, ACSL5, ADA, ADAMTS12, ADD1, ADGRA2, AGRN, AGTPBP1, AKAP6, AMHR2, ANKLE1, ANKRD22, ANKRD39, ANO6, AP3B1, APCDD1, APOB, APOH, AQP8, ARHGAP17, ARHGAP20, ARHGAP21, ARHGAP35, ARHGAP9, ARHGEF10L, ARHGEF12, ARHGEF2, ARMCX2, ASB12, ASZ1, ATL1, AXIN1, B4GALT4, BACH1, BAIAP3, BBS10, BBS9, BCAP29, BCAR1, BCO1, BICRAL, BLTP3A, BMAL2, BMP5, BPIFC, BST1, C1QTNF6, C5, C7, CACNA1I, CAD, CAPN5, CARMIL1, CASKIN2, CAST, CCDC68, CD3G, CDC42BPB, CDK5RAP3, CDK6, CENPN, CEP170, CEP350, CEP89, CHCT1, CHDH, CIZ1, CMPK2, COL12A1, COL15A1, COL3A1, COL4A2, COL6A6, COXFA4L3, CPT2, CREBRF, CROCC, CSF3, CTH, CTSW, CYP27B1, DCBLD1, DDX1, DENND1A, DENND4C, DHCR24, DKKL1, DMRT1, DMRT2, DNA2, DNAAF9, DNER, DNMT1, DNPEP, DOCK8, DOP1A, DRD3, DSG3, DYNC1I1, DZIP1, E2F1, E2F7, ECD, EFHC1, EHD4, EIF3H, EIF5B, EMC1, EML3, EMP2, ENPEP, ENTPD3, EPC1, EPG5, EPHX3, ERCC6L, ESF1, ESR2, ESYT3, EVC, EXO1, EXOSC2, F9, FAM216A, FBH1, FBXO34, FBXO47, FLAD1, FOXJ1, FOXN1, FRMD4B, FYB1, GHR, GK5, GORASP2, GPATCH3, GPR149, GPR4, GRAMD1A, GRAMD1C, GRID2IP, GRIP2, GRK1, GTPBP3, GUSB, H6PD, HAGH, HAUS5, HCN3, HDDC3, HERC4, HES6, HK1, HPS1, HTATSF1, HTT, HUNK, HYAL4, ICAM5, IGSF11, IGSF9, IKZF1, IL24, IL7, IQCE, IRAG1, IRX2, IZUMO3, JADE1, KANK3, KCNG4, KCNH3, KCNU1, KIAA0586, KIF13A, KIF1C, KIF26B, KIF5A, KLHDC7A, KLHL6, KLK6, KMT2C, KRT4, LAMA2, LAMA3, LAMP2, LCT, LDLR, LGR4, LIMA1, LIPK, LMBRD1, LNPEP, LRRK2, LUM, LYL1, MAML2, MAP4K1, MARF1, MET, METTL4, MGAT5, MICAL1, MICAL2, MLC1, MLIP, MME, MMS19, MOK, MOV10L1, MPO, MRPL3, MS4A2, MTG2, MTMR12, MTRES1, MVD, MYBPC3, MYO18B, MYO1C, NAALAD2, NAV3, NCF2, NECAP1, NEK2, NFATC1, NFKBIB, NHSL1, NLE1, NMT2, NOC3L, NOD2, NOTCH2, NPHP4, NPHS1, NRDE2, NSD1, NUCKS1, NUP155, NUP210L, NXPE3, ORC6, OTUD7B, OXR1, PADI1, PALD1, PASK, PCF11, PCM1, PDSS1, PDXK, PEF1, PICALM, PIGO, PIK3C2B, PIWIL4, PJA2, PKD1, PLBD1, PLCB4, PLCG2, PLEKHG4, PLEKHH2, PLEKHS1, PNLDC1, POPDC2, PPP1R16A, PRMT2, PSPN, PTCD2, PTGFRN, PTPDC1, PTPN23, PUS1, PYGL, RABGGTA, RAD1, RARS1, RASL11A, RASSF4, RBM19, RCBTB1, RFESD, RGL2, RGR, RHPN2, RIC1, RIN3, RIOK3, ROS1, RPGRIP1L, RPS6KC1, RPTOR, RREB1, RRP1, RRP12, SAG, SCAF11, SCML2, SCN10A, SDF4, SECISBP2L, SENP5, SERPINF2, SHF, SIGLEC1, SIMC1, SKIC3, SLC19A2, SLC25A39, SLC36A2, SLC38A7, SLC39A13, SLC39A6, SLC5A8, SLC6A12, SLIT1, SMC5, SMCR8, SNAPC2, SND1, SPAG17, SPSB3, SPTLC3, SSUH2, STAB2, STIL, STK36, STK4, STX18, SUCO, SUGP2, SVEP1, SYCP2, SYNE3, SYNJ2, SYNRG, SYTL5, TACC2, TARBP1, TARS2, TBC1D25, TBC1D32, TBX6, TBXT, TDP2, TDRD6, TEP1, TFR2, TIMMDC1, TIPE1, TJP3, TLR3, TMEM131, TMEM131L, TMEM62, TMF1, TMIGD1, TMPRSS15, TMPRSS9, TNC, TNS4, TONSL, TOPBP1, TPCN1, TPCN2, TPD52, TRAPPC11, TRIP13, TSC1, TSHB, TSPAN13, TTBK2, TTC21B, TTF1, TTLL1, TUBGCP5, TULP4, TXNDC11, UACA, UBAC2, UGGT2, UMPS, UQCRFS1, URB1, UROC1, USHBP1, USP16, USP20, USP37, USP42, VEGFC, VILL, VMO1, VSIG2, VSX2, WDFY4, WDR19, WDR43, WDR46, WIPI2, WNK1, WWC1, XDH, XKRX, YIPF5, ZC3H3, ZCCHC8, ZDHHC12, ZFC3H1, ZFYVE27, ZNF236, ZNF451, ZNF518A, ZNF804A, ZUP1
Column: mmc8.xlsx-Table_S7-Unnamed_48; mmc8.xlsx-Table_S7-Unnamed_49

Genes (87): ADAM11, ADAM33, AOAH, AP3D1, APAF1, ARHGAP29, ARHGEF40, ARVCF, ASCL4, BACH2, CCDC38, CDC42EP2, CHD3, CSF1, CUL9, DAP3, EFS, EGR1, FANCD2, FBXL16, FBXO10, FBXO38, FOXK2, FRY, FUS, GAS2L3, GATAD2B, GCNT1, GEMIN5, GFM1, GIN1, HESX1, HUWE1, IVD, KLHL38, LCT, LENG8, LGALS3BP, LRRC15, LRRC7, MKS1, MMP28, NCOA2, NFKBIB, NGLY1, NUB1, NUDC, NUP107, NUP210, OTULIN, PDGFD, PDS5B, PHF10, PHF20L1, PIGG, PIK3R6, PKHD1L1, PLA2G4D, PLCB2, PLCG2, PLOD2, PMS1, POGZ, POLE, PPFIA4, PRRC2C, PTGDR, PTGS2, PXMP4, SETD7, SGCA, SLC18A1, SLC20A1, SLC24A3, SLC25A38, SP7, SPATA6, TCP1, TGFBRAP1, TLR7, TMEM94, TNP1, UFD1, WWC2, YTHDF3, ZBTB40, ZFAND1
Column: mmc8.xlsx-Table_S7-Unnamed_51; mmc8.xlsx-Table_S7-Unnamed_52

Paper: PMC8980745 (part 35 of 35)
